Gene lists read by software from the paper's tables and supplementary files (Rummagene). Names were converted to human gene symbols, whatever the organism studied; row order is not kept.

Genes (19): ASXL1, BCORL1, CMYA5, DNMT3A, IDH1, IDH2, KIT, KRAS, MUC16, NF1, NPM1, NRAS, PCLO, PTPN11, RUNX1, SMC3, TET2, TP53, WT1
Column: 277_2020_4358_MOESM1_ESM.docx-4-Genes
Caption: The median age of the 347 AML patients was 57 years. Among the 33**1**  (DOCX 680 kb)

Genes (14): ABCA2, ABCB1, ABCC1, ABCG1, ARHGAP22, DNMT3B, DOCK1, HOPX, MAP7, MMRN1, MN1, SLC38A1, SPINK2, TCF4
Column: 277_2020_Article_4358.nxml--Genes
Caption: LSC marker [19], we curated several published HSC and LSC signatures from different studies [**3**]  Summary of the biological functions of the KIAA0125-associated genes that have been reported to be associated with prognosis or drug resistance in AML patients and their correlation values with KIAA0125 in ours and the TCGA cohortsNTUHSPINK2MAP7HOPXMMRN1DNMT3BTCF4SLC38A1DOCK1ARHGAP22MN1ABCG1ABCA2ABCB1ABCC1

Paper: PMC7817567
